Gene lists read by software from the paper's tables and supplementary files (Rummagene). Names were converted to human gene symbols, whatever the organism studied; row order is not kept.

Genes (30): ADAM9 ALCAM AXL CCR7 CD22 CD276 CD37 CD38 CD46 CD74 CDH6 EGFR ENPP3 ERBB2 ERBB3 FOLH1 GPR20 IL3RA MELTF MET NCAM1 ROR1 ROR2 SLC34A2 SLC39A6 TACSTD2 TF TFRC TNFRSF17 TNFRSF8
Column: KMAB_13_1951427.nxml--Target
Caption: are currently in active clinical trials, with a majority in phase I and I/II (**Table 2**)  ADCs currently under clinical investigation5T4ADAM9AG7ENPP3AXLCD166CD205CD22CD228CD30CD37CD38CD46CD56CD71CD74CEACAM5c-MetEGFRFolRαgpNMBGlobo HHER2IGF-1 Rintegrin-beta6LIV-1MesothelinNaPi2bPSMAROR1STnTFTrop2BCMACD123CD25CD276B7-H3GPR20HER3TROP2CDH6UndisclosedCCR7EGFR/MUC1ROR2Tissue factor

Paper: PMC8300931
